Paper: PMC5389672
Gene lists read by software from the paper's tables and supplementary files (Rummagene). Names were converted to human gene symbols, whatever the organism studied; row order is not kept.

Column: v1.xml-Table_2-Gene
Genes (6): ABCC9, APOE, GRN, KCNMB2, MAPT, TMEM106B
